Paper: PMC12126247
Source: Rummagene, which extracts columns of genes from supplementary tables. Genes are given as human symbols even where the study used another organism, and not in the table's order.

Column: jci-135-188165-s314.xlsx-Final_results-Gene_Symbol
Genes (144): SLC26A2, ANKRD31, DNAH7, DST, NHSL1, SYNE1, TRPM5, MROH8, ZNF724, ALK, ABCB8, FCN1, SSX2IP, MYOM2, TARBP2, RNF213, MED25, MEFV, LSM11, KIR2DL3, KIF24, TRANK1, NPHP3, ZNF862, FHOD1, DNTTIP2, CARD14, RALBP1, CFAP65, FBLN2, ADAP1, RASSF7, GOLGA8H, LIMK2, UBXN6, ALG12, HEATR5A, SCNN1D, MYH15, ADRA2A, IL17RC, TFEB, TTC19, TOM1, MPDZ, CLCA4, SDR42E2, SELP, GARNL3, LILRB2, ABI3BP, MICAL3, TBC1D4, NR3C1, CENPH, FZD6, MUCL3, RAET1L, SLC75A1, SNTB1, CFI, RNH1, PAN2, MEF2A, OTOF, ATP10A, SMC4, PRDM15, TENT5A, ABCA6, L1TD1, N4BP2L2, PRKD1, USP38, OR4K14, WFS1, CAPN12, G6PC3, NEB, MYH7, OR4N5, PTPN13, HSPB9, LAMA1, MAP3K19, WDR17, IL17REL, URM1, IQCH, WWOX, RYR1, PCDHGA7, OTOG, COL11A2, ALPK3, AGAP9, ARHGEF10, DAB2IP, SLTM, CADPS, WDR87, NEK9, HYDIN, PTPRN, SSTR5, GPR151, C2CD3, RAET1E, TEX35, IL31RA, UBE4A, PKN3, PHLPP2, FAAH2, CRYBG3, FNDC7, MEGF11, DYSF, MYH4, CSPP1, RASSF3, NDUFA11, ATF7IP2, UGGT2, MAP4K1, FLII, NRROS, TDRD12, SARS2, DEMA1, ZBED4, HBS1L, ZNF717, ACE, MUC16, FAM161A, OBSL1, MAN2A2, PPT2, FARP2, EIF4ENIF1, ATM, PCDHGA2, MXD3

Column: jci-135-188165-s314.xlsx-calculation_and_siRNA_ID-Gene_Symbol; jci-135-188165-s314.xlsx-P_value_info_all_runs-Gene_Symbol
Genes (149): KIF24, DST, RAET1E, CADPS, MICAL3, CENPH, CARD14, ABI3BP, TTC19, TENT5A, LSM11, PCDHGA7, DNTTIP2, IL17RC, NUTM2D, RAET1L, ARHGEF10, COL11A2, SSX2IP, MED25, WDR87, NDUFA11, PRDM15, MYOM2, SARS2, LIMK2, FAM161A, RALBP1, SLTM, UBE4A, MYH7, SSTR5, UBXN6, ALG12, RNH1, L1TD1, ZBED4, PCDHGA2, TEDC1, NEK9, TRPM5, MUCL3, MEGF11, HYDIN, ABCB8, DEMA1, PPT2, SCNN1D, N4BP2L2, TRANK1, WDR17, TBC1D4, FAAH2, NEB, SDR42E2, FCN1, FLII, MPDZ, IQCH, OTOG, GPR151, MYH4, FBLN2, ALK, CRYBG3, WFS1, UGGT2, ATF7IP2, PKN3, MEF2A, ACE, CFAP65, URM1, MEFV, AGAP9, LILRB2, GOLGA8H, USP38, OR4N5, CSPP1, PHLPP2, MROH8, TFEB, MUC16, HEATR5A, CAPN12, SELP, PRKD1, FHOD1, ZNF724, IL17REL, IL31RA, ATM, MALRD1, MAP3K19, RASSF7, NHSL1, DYSF, LAMA1, FZD6, CLCA4, RNF213, SNTB1, HBS1L, ADRA2A, FARP2, TOM1, MXD3, GARNL3, SLC26A2, DAB2IP, MAP4K1, SLC75A1, SMC4, CFI, RYR1, SYNE1, RBBP8NL, TEX35, ZNF717, PTPN13, FNDC7, NRROS, G6PC3, NR3C1, NPHP3, ATP10A, ABCA6, TDRD12, PTPRN, ANKRD31, ZNF862, ALPK3, RASSF3, KIR2DL3, CFAP74, OR4K14, OTOF, WWOX, OBSL1, MAN2A2, TARBP2, MYH15, DNAH7, EIF4ENIF1, HSPB9, C2CD3, ADAP1, PAN2

Column: jci-135-188165-s315.xlsx-Final_results-Gene_Symbol
Genes (145): MAP3K19, PHLPP2, PKN3, CENPH, MEGF11, IL17REL, DYSF, CFAP74, FCN1, MYOM2, TARBP2, UGGT2, ABI3BP, DEMA1, OTOG, TDRD12, LIMK2, GARNL3, PRDM15, NPHP3, IQCH, RALBP1, ZBED4, ADRA2A, MAN2A2, WFS1, TBC1D4, N4BP2L2, SDR42E2, RNF213, DNTTIP2, ZNF717, ALG12, PCDHGA7, IL17RC, ATM, CFI, COL11A2, WDR87, GPR151, NRROS, OR4K14, LSM11, URM1, RASSF7, MEF2A, HBS1L, PRKD1, TRANK1, KIF24, MXD3, SLC26A2, ARHGEF10, RASSF3, SSX2IP, NHSL1, SLC75A1, SLTM, ALK, PPT2, ABCB8, UBXN6, PCDHGA2, SELP, PTPRN, MYH15, MED25, HYDIN, NDUFA11, RAET1L, FNDC7, G6PC3, ATP10A, SNTB1, MICAL3, LILRB2, FAM161A, ZNF724, SARS2, MEFV, NEK9, ABCA6, FBLN2, SSTR5, FAAH2, MUC16, FLII, RYR1, ALPK3, ACE, EIF4ENIF1, CLCA4, PTPN13, MYH4, HSPB9, SCNN1D, IL31RA, LAMA1, DST, WDR17, OTOF, MROH8, FHOD1, PAN2, USP38, NUTM2D, UBE4A, TRPM5, CARD14, FZD6, MAP4K1, ADAP1, SYNE1, TENT5A, CADPS, DNAH7, ATF7IP2, KIR2DL3, CRYBG3, TTC19, C2CD3, CAPN12, ZNF862, MPDZ, WWOX, ANKRD31, TOM1, NEB, RNH1, HEATR5A, CSPP1, OR4N5, CFAP65, SMC4, FARP2, OBSL1, MYH7, AGAP9, NR3C1, TFEB, RAET1E, L1TD1, GOLGA8H, MUCL3, DAB2IP

Column: jci-135-188165-s315.xlsx-calculation_and_siRNA_ID-Gene_Symbol
Genes (147): PTPRN, SYNE1, TEDC1, URM1, PTPN13, WWOX, DNAH7, ANKRD31, IL17REL, SCNN1D, KIR2DL3, RASSF7, FLII, ALG12, NEB, MUC16, GOLGA8H, SMC4, UGGT2, TARBP2, PAN2, NR3C1, HEATR5A, ARHGEF10, LAMA1, MYOM2, SLTM, RALBP1, SSX2IP, HSPB9, TBC1D4, TTC19, C2CD3, RNH1, RAET1E, UBXN6, ATP10A, ADAP1, MUCL3, CADPS, IQCH, PCDHGA7, ALK, GPR151, TRPM5, USP38, TRANK1, PCDHGA2, MALRD1, RAET1L, ACE, PPT2, ABCB8, CSPP1, SLC26A2, COL11A2, ALPK3, SELP, HYDIN, MYH15, RNF213, SDR42E2, CFAP74, TDRD12, SLC75A1, MAN2A2, DAB2IP, AGAP9, L1TD1, FARP2, CFAP65, OR4K14, ADRA2A, MROH8, OTOG, ABCA6, FZD6, IL31RA, MEFV, IL17RC, NRROS, FBLN2, NUTM2D, CAPN12, MEGF11, LILRB2, EIF4ENIF1, CFI, WDR17, OR4N5, SSTR5, GARNL3, ZNF862, LIMK2, MAP3K19, KIF24, ATM, FAAH2, SNTB1, MXD3, WFS1, ATF7IP2, TENT5A, DNTTIP2, MYH7, NHSL1, MAP4K1, NDUFA11, PKN3, MICAL3, LSM11, OTOF, RYR1, PHLPP2, WDR87, ZBED4, FAM161A, FNDC7, TOM1, N4BP2L2, ZNF717, FHOD1, CRYBG3, MYH4, MED25, RASSF3, NEK9, NPHP3, PRKD1, DEMA1, FCN1, CARD14, CENPH, MPDZ, DST, MEF2A, HBS1L, CLCA4, UBE4A, SARS2, ABI3BP, PRDM15, TFEB, ZNF724, DYSF, G6PC3, OBSL1

Column: jci-135-188165-s315.xlsx-P_value-Gene_Symbol
Genes (148): NHSL1, ACE, RASSF3, SLTM, HEATR5A, WDR87, SCNN1D, CENPH, ALPK3, FARP2, CFI, FAM161A, MYH7, PCDHGA7, CSPP1, SSX2IP, FNDC7, PTPRN, MEGF11, UBXN6, PHLPP2, PAN2, HYDIN, SLC26A2, MYH15, N4BP2L2, TARBP2, IQCH, NDUFA11, DEMA1, DST, NEB, CRYBG3, IL17REL, MXD3, G6PC3, MAP3K19, TENT5A, ABCB8, CLCA4, OBSL1, FBLN2, CARD14, SMC4, LSM11, MAP4K1, OR4K14, MEFV, LAMA1, USP38, GOLGA8H, TRPM5, OTOG, OTOF, FLII, MROH8, MPDZ, LILRB2, PRDM15, UBE4A, RALBP1, ALG12, ZNF724, ABCA6, MAN2A2, ADAP1, ADRA2A, ZBED4, PKN3, MYH4, HBS1L, GARNL3, FZD6, MALRD1, MED25, SDR42E2, ATF7IP2, PRKD1, NUTM2D, ZNF862, EIF4ENIF1, NRROS, GPR151, CFAP65, MUCL3, SLC75A1, SELP, WFS1, TTC19, PCDHGA2, DYSF, ANKRD31, PPT2, OR4N5, NR3C1, FHOD1, DAB2IP, PTPN13, ARHGEF10, TRANK1, CAPN12, URM1, L1TD1, ABI3BP, MUC16, HSPB9, DNTTIP2, C2CD3, CADPS, IL17RC, COL11A2, TFEB, IL31RA, RAET1E, ATP10A, KIF24, MYOM2, RASSF7, CFAP74, MICAL3, RYR1, ALK, FAAH2, SYNE1, PER3, NPHP3, AGAP9, RAET1L, UGGT2, MEF2A, FCN1, ATM, SARS2, TEDC1, TDRD12, SSTR5, RNF213, LIMK2, KIR2DL3, DNAH7, NEK9, ZNF717, TBC1D4, RNH1, WDR17, TOM1, WWOX, SNTB1
